Paper: PMC3365379
Gene lists read by software from the paper's tables and supplementary files (Rummagene). Names were converted to human gene symbols, whatever the organism studied; row order is not kept.

Column: 13148_2011_Article_37.nxml--Mucins
Caption: family genes, and we examine the possible clinical applications of this epigenetic information (Table **1**)  CpGs, histone modifications, and other factors or miRNAs that affect the expression of epigenetically regulated mucin genesMUC1MUC2MUC3AMUC4−170 to −102bMUC5ACMUC5B−434/−421MUC17
Genes (7): MUC1 MUC17 MUC2 MUC3A MUC4 MUC5AC MUC5B
